Paper: PMC12891316
Gene lists read by software from the paper's tables and supplementary files (Rummagene). Names were converted to human gene symbols, whatever the organism studied; row order is not kept.

Column: 12672_2026_Article_4473.nxml-Table_2-Target
Genes (6): PSCA, CD276, CLDN6, ERBB2, GPC3, CD70
